Paper: PMC7288592
Source: Rummagene, which extracts columns of genes from supplementary tables. Genes are given as human symbols even where the study used another organism, and not in the table's order.

Column: ao0c00706.nxml--target_genes
Caption: chosen as the housekeeping gene. All primers used in this study are listed in **Table 1**  Primer Sequences Used in This StudyGAPDHreverseBeclin-1ATG7ATG12LC3caspase-3caspase-8caspase-9caspase-10ZO-1occludinclaudin-1claudin-4
Genes (10): CASP3 GAPDH CASP9 MAP1LC3A ATG12 TJP1 ATG7 CASP8 CLDN4 CASP10
